Paper: PMC12668965
Gene lists read by software from the paper's tables and supplementary files (Rummagene). Names were converted to human gene symbols, whatever the organism studied; row order is not kept.

Column: Table6.xlsx-Sheet2-Table_S6_Differentially_expressed_genes
Genes (181): ACTBL2 ADAMTS20 ALPP APOA4 APOA5 APOC3 ATP1A2 BPIFA1 C1orf87 CACNG4 CASQ2 CCDC160 CCDC60 CDH22 CDH9 CGB5 CHRM2 CLDN18 CLDN19 CLEC2A CLPSL1 CLPSL2 CLVS2 CNTFR COX7B2 CPLX2 CRISP3 CSAG1 CSAG3 CTAG2 CYP7A1 DCT DDX53 DEFA5 DEFA6 EEF1A2 EPHA6 EPHA8 FADS6 FGF3 FMN2 FOXI1 FZD10 GABRA3 GABRQ GALNT9 GATA5 GDF5 GLP1R GPM6A GRIN2A GRM1 HABP2 HAND1 HCAR1 HCAR2 HCAR3 HOXC12 HOXC13 HTN1 HTR2C IGF2 IGF2BP1 IL1RAPL2 IL36B ISM2 ITLN2 KCNH5 KCNQ2 KIR2DL1 KIR3DL1 KIR3DL3 KLRG2 KRABD1 KRT23 KRT24 KRT34 KRT5 KRT76 KRTAP13-2 KRTAP3-1 KRTAP3-3 LGI1 LIN28A LIN28B LMO1 LONRF2 LRP2 LY6D MAGEA10 MAGEA4 MAGEA6 MAGEA9B MAGEB2 MAGEC2 MEI4 MROH2A MT4 MTTP MYH11 NHLH2 NKX1-2 NKX2-1 NKX2-5 NKX6-3 NLGN1 NOVA1 NPTX1 NTF4 ONECUT3 OPRD1 OR51B4 OR51B5 PADI3 PAGE2 PAGE4 PAX7 PCDHA11 PCDHA12 PCDHA8 PCDHB6 PCSK1N PNMA5 POU3F4 POU6F2 PPBP PRMT8 PRSS21 PTCHD4 RAB3C REG1B RFPL4B RFX6 RHAG RIMS2 RIMS4 RSPO4 SALL3 SCN5A SCRT1 SEMA3D SEMA3E SERTM1 SFTA2 SLC10A2 SLC13A1 SLC18A1 SLC6A2 SLC7A9 SOHLH1 SOST SPRR1B SPRR2D SPRR2E SPRR3 SSX1 STXBP5L SVOPL SYNM TBL1Y TCEAL2 TCF23 TENM1 TEX15 TGM5 TMEM210 TMEM229A TNNC1 TRIM63 TYR UGT2B4 UPK1A VWA5B1 WIF1 WNT16 XAGE2 XKR7 ZBTB16 ZFP42 ZIC1 ZIC4
